Source: Rummagene, which extracts columns of genes from supplementary tables. Genes are given as human symbols even where the study used another organism, and not in the table's order.

Genes (14): CCAR2, DDX3X, DDX6, ELAVL1, HNRNPK, HNRNPL, HNRNPU, MTREX, RPS19, RPS3, RPSA, SERBP1, WDR82, ZCCHC8
Column: gkab116.nxml--Gene_ID; gkab116.nxml--Ensembl
Caption: HNRNPK arginine methylation affects RPS**1**  Proteins consistently identified in all three purification strategiesENSG00000158941ENSG00000215301ENSG00000110367ENSG00000066044ENSG00000165119ENSG00000104824ENSG00000153187ENSG00000039123ENSG00000105372ENSG00000149273ENSG00000168028ENSG00000142864ENSG00000164091ENSG00000033030

Paper: PMC8034617
